Paper: PMC10586658
Gene lists read by software from the paper's tables and supplementary files (Rummagene). Names were converted to human gene symbols, whatever the organism studied; row order is not kept.

Column: pbio.3002336.s021.xlsx-Sheet1-Unnamed_2
Caption: more likely to be bound by PAX6, FOXC1, RUNX1, and FOSL2 (Figs 5B and **S10C**)  QPCR measurements.Overview of the qPCR measurements. qPCR data—ratio/fold change compared to each respective LSCs donor.(XLSX)  Click here for additional data file
Genes (10): ABCA12 CLDN1 CLDN4 CLDN7 FOSL2 JAG1 OCLN PAX6 TGFBI TGM1

Column: pbio.3002336.s018.xlsx-Sheet1-Gene_Locus
Caption: log normalized intensities distance weighted. FECD, Fuchs Endothelial Corneal Dystrophy. For underlying data see **S7 Table**  Curated disease gene list.Overview of all disease genes identified, including Phenotype MIM number, clinical description, and gene OMIM number.(XLSX)  Click here for additional data file
Genes (63): ABCA1 ACD AGBL1 ARSB CHST6 COL7A1 COL8A2 CTNS DKC1 ELP4 ERCC2 ERCC3 ESCO2 FBN1 FGF10 FGFR2 FGFR3 FOXC1 GALNS GJA8 GLA GLB1 GRHL2 GSN GUSB IDUA KRT12 KRT3 LTBP2 NHP2 NOP10 OVOL2 PARN PEX1 PEX10 PEX12 PEX13 PEX14 PEX16 PEX2 PEX26 PEX3 PEX5 PEX6 PIK3R1 PIKFYVE POMT2 PRDM5 PRDX3 PTCH1 SREBF1 STS TACSTD2 TCF4 TINF2 TP63 TWIST2 UBE3B UBIAD1 XPA XPC ZEB1 ZNF469
